Paper: PMC8965721
Gene lists read by software from the paper's tables and supplementary files (Rummagene). Names were converted to human gene symbols, whatever the organism studied; row order is not kept.

Column: mmc2.xlsx-supplementary_table_1-Gene_Name
Caption: Multimedia component 2
Genes (1079): AARS1, ABCA1, ABCC1, ABCE1, ABCF2, ABI1, ABR, ACAP2, ACLY, ACO1, ACSL4, ACSS2, ACTB, ACTG1, ACTG2, ACTN1, ACTN4, ACTR10, ACTR2, ACTR3, ACVR1, ACYP1, ADAM10, ADAM17, ADAM9, ADCY8, ADD1, ADD3, ADGRG1, ADI1, ADPRH, ADSL, AFDN, AGAP2, AGAP3, AGRN, AHCY, AHCYL1, AHNAK, AHNAK2, AHSA1, AIDA, AIP, AK1, AKAP12, AKR1A1, AKR1B1, AKR1D1, AKR7A2, ALCAM, ALDH1A3, ALDH3B1, ALDH9A1, ALDOA, ALDOC, ALPK2, ANK3, ANKFY1, ANKRD13A, ANLN, ANO6, ANXA1, ANXA11, ANXA2, ANXA4, ANXA5, ANXA6, ANXA7, AP2A1, AP2A2, AP2B1, AP2M1, APMAP, APOB, APOC3, APPL1, APRT, ARF1, ARF4, ARF5, ARF6, ARHGAP31, ARHGDIA, ARHGEF2, ARHGEF6, ARL15, ARL2, ARL3, ARPC1B, ARPC2, ARPC3, ASPH, ASS1, ATG3, ATIC, ATL3, ATOX1, ATP12A, ATP13A3, ATP1A1, ATP1B1, ATP1B3, ATP2A2, ATP2B1, ATP2B4, ATP2C1, ATP5F1A, ATP5F1B, ATP6V0A1, ATP6V0D1, ATP6V1A, ATP6V1B2, ATP6V1E1, ATP7A, BAG3, BAG5, BAIAP2, BASP1, BAX, BCAP31, BCL2L12, BIN1, BLK, BLVRA, BSG, BTN2A1, C14orf93, C1QBP, C2CD4A, C5orf58, CACNA2D1, CAD, CALD1, CALHM5, CALM3, CALR, CALU, CAND1, CANX, CAP1, CAPG, CAPN1, CAPN2, CAPN5, CAPNS1, CAPZA1, CAPZA2, CAPZB, CARHSP1, CARS1, CASK, CAST, CAT, CAV1, CAVIN1, CBR1, CCDC185, CCDC88C, CCNY, CCT2, CCT3, CCT4, CCT5, CCT6A, CCT7, CCT8, CD151, CD276, CD33, CD44, CD47, CD55, CD59, CD63, CD70, CD81, CD82, CD9, CD99, CDC34, CDC37, CDC42, CDC42BPA, CDH13, CDK5, CENPE, CEP128, CEP55, CFAP43, CFL1, CFL2, CHMP1A, CHMP1B, CHMP2A, CHMP2B, CHMP4A, CHMP4B, CHMP6, CHP1, CKB, CLDND1, CLIC1, CLIC4, CLTB, CLTC, CLU, CMPK1, CMTM6, CMTM7, CNDP2, CNOT12, CNP, COL12A1, COL14A1, COL16A1, COL1A1, COL1A2, COL5A2, COL6A1, COL6A2, COL6A3, COPB1, COPG2, CORO1B, CORO1C, COTL1, CPNE1, CPNE3, CPNE8, CRYZ, CSE1L, CSK, CSPG4, CSRP1, CSTB, CTH, CTNNA1, CTNNA2, CTNNAL1, CTNNB1, CTNND1, CTPS1, CTSA, CTSD, CTTN, CUL2, CXADR, CYB5R3, CYBRD1, CYFIP1, CYRIB, DARS1, DBI, DBNL, DCBLD2, DCTN1, DCTN2, DDAH2, DDB1, DDR2, DDX23, DDX3X, DDX5, DHFR, DIAPH1, DIP2B, DIP2C, DLG1, DNAJA2, DNAJB1, DNAJB2, DNAJC7, DNM1, DNMBP, DOCK10, DPP3, DPP4, DPP9, DPYSL2, DPYSL3, DSC1, DSG2, DST, DSTN, DUSP3, DUT, DYNC1H1, DYNC1I2, DYNC1LI1, DYNLL1, DYNLRB1, DYNLT1, ECE1, ECM1, EDIL3, EEF1D, EEF1G, EEF2, EFHD2, EGFR, EHD1, EHD2, EHD4, EIF2B2, EIF2S1, EIF2S2, EIF2S3, EIF3C, EIF3K, EIF3L, EIF4A1, EIF4G1, EIF4G2, EIF4H, EIF5A, EIF6, ELOC, ENG, ENO1, ENO2, ENPP1, EPB41, EPB41L1, EPB41L2, EPHA2, EPHB2, EPRS1, EPS15L1, ERP29, ESD, ETF1, ETHE1, ETNK2, EXOC1, EXOC3, EXOC4, EXOC6B, EXOC7, EZR, F11R, FABP5, FAM120A, FAM194C, FAM234A, FAP, FARP1, FAS, FASN, FAT1, FBXL13, FERMT2, FERMT3, FKBP1A, FKBP4, FLII, FLNA, FLNB, FLNC, FLOT1, FLOT2, FLVCR2, FMNL2, FMNL3, FN1, FRMD8, FSCN1, FTH1, G6PD, GALK1, GAP43, GAPDH, GARS1, GART, GBE1, GCN1, GDF15, GDI2, GEM, GFPT1, GFPT2, GIPC1, GIT2, GJA1, GLIPR1, GLIPR2, GLOD4, GLRX, GLRX3, GLUD2, GMFB, GMPPA, GNA11, GNA13, GNAI2, GNAI3, GNAQ, GNAS, GNB1, GNB2, GNB4, GNG12, GNG5, GNPDA1, GOLGA7, GOLGA7B, GOT1, GOT2, GPC1, GPC2, GPI, GPX1, GPX4, GRB2, GSPT1, GSR, GSTO1, GSTP1, H2AC14, H2BC13, H3C1, H3C15, H4C1, HADHA, HDLBP, HEBP1, HGS, HINT1, HK1, HLA-A, HLA-C, HLA-DRB1, HNRNPA1, HNRNPA3, HNRNPH1, HNRNPH3, HNRNPK, HNRNPM, HNRNPU, HPCAL1, HPRT1, HRAS, HSP90AA1, HSP90AB1, HSP90B1, HSPA1B, HSPA4, HSPA5, HSPA6, HSPA8, HSPA9, HSPB1, HSPD1, HSPG2, HSPH1, HTRA1, ICAM1, ICE2, IDH1, IGF2R, IGSF8, IL18, ILK, IMPDH2, IPO5, IPO7, IPO9, IQGAP1, IST1, ITGA2, ITGA3, ITGA5, ITGA7, ITGAV, ITGB1, ITGB1BP1, ITGB3, ITGB5, ITM2B, JAK1, JAM3, KANK2, KHDRBS1, KIF23, KIF2B, KIF5B, KLC1, KPNA2, KPNA4, KPNB1, KRAS, KYNU, L3HYPDH, LAMB1, LAMC1, LAMP1, LAMP2, LAMTOR1, LAMTOR2, LARS1, LASP1, LCAT, LCP1, LDHA, LDHB, LDLR, LDLRAP1, LGALS1, LGALS3BP, LIN7C, LLGL1, LMAN2, LMNA, LRP1, LRRC15, LRRC8A, LRRC8E, LSM5, LYN, LYPLA1, LYPLAL1, M6PR, MACF1, MAEA, MAP1A, MAP1B, MAP2K2, MAP2K6, MAP3K20, MAP4, MAP4K4, MAPK1, MARCKS, MARK2, MAT2A, MBNL1, MDH1, MEAK7, MFGE8, MGRN1, MIEN1, MME, MMP14, MMS19, MOB1A, MOB2, MPP1, MPZL1, MSN, MT1X, MTHFD1, MTPN, MVD, MVP, MYADM, MYBPC2, MYG1, MYH9, MYL12A, MYL6, MYO18A, MYO1B, MYO1C, MYO1D, MYO5A, MYOF, NACA, NAGK, NAMPT, NAP1L1, NAP1L4, NAPA, NAPG, NARS1, NCAM1, NCEH1, NCKAP1, NCS1, NCSTN, NDRG1, NECTIN2, NF2, NFKB2, NHERF1, NHSL3, NIBAN1, NIBAN2, NID2, NME1, NOTCH2, NPC1, NPEPPS, NPM1, NPTN, NQO1, NRAS, NRK, NRP1, NRP2, NSF, NSFL1C, NT5DC1, NT5E, NTMT1, NUDC, NUDCD2, NUMB, NUP88, ODAD2, OGA, OSTF1, OTUB1, OXCT1, P2RX7, P4HB, PA2G4, PACSIN2, PAG1, PAICS, PARK7, PARP4, PARVA, PARVB, PCBP1, PCBP2, PCMT1, PCOLCE, PDAP1, PDCD10, PDCD5, PDCD6IP, PDGFRB, PDIA3, PDIA4, PDIA6, PDLIM1, PEA15, PEBP1, PELO, PEPD, PES1, PFDN1, PFDN2, PFKL, PFKM, PFKP, PFN1, PFN2, PGAM1, PGD, PGK1, PGLS, PGM1, PHB1, PHB2, PHF11, PHGDH, PHLDA3, PHPT1, PI4KA, PIF1, PIK3R4, PIP4K2A, PIP5K1A, PITHD1, PITRM1, PKM, PKN1, PKN2, PLAU, PLAUR, PLCB3, PLCD1, PLCD3, PLEC, PLEKHO2, PLIN3, PLP2, PLPP3, PLS3, PLSCR1, PLSCR3, PLXNA1, PLXNB2, PNP, PPFIBP1, PPIA, PPIB, PPP1CA, PPP1CB, PPP1CC, PPP1R7, PPP2R1A, PPP2R2A, PPP3CA, PPP3R1, PPP6R1, PRDX1, PRDX2, PRDX4, PRDX5, PRDX6, PRKAG1, PRKAR1A, PRKAR2A, PRKCA, PRKCSH, PRKDC, PRKG1, PRMT1, PRNP, PRPS1, PSAT1, PSMA2, PSMA5, PSMA6, PSMA7, PSMB1, PSMB4, PSMB5, PSMB7, PSMB9, PSMC1, PSMC2, PSMC5, PSMD1, PSMD11, PSMD12, PSMD13, PSMD14, PSMD2, PSMD3, PSMD6, PSMD7, PTGES3, PTGFRN, PTP4A2, PTPDC1, PTPN23, PTPRE, PTPRJ, PVR, PXN, QTRT1, RAB10, RAB11B, RAB13, RAB14, RAB1A, RAB1B, RAB21, RAB22A, RAB23, RAB27B, RAB2A, RAB32, RAB34, RAB35, RAB3B, RAB5A, RAB5B, RAB5C, RAB6A, RAB7A, RAB8A, RAB8B, RAC1, RAC2, RAI1, RAI14, RALA, RALB, RAN, RANBP1, RANGAP1, RAP1A, RAP1B, RAP2B, RAP2C, RARS1, RASA3, RCN1, RDX, REEP5, REXO2, RFTN1, RHBDF2, RHEB, RHOA, RHOC, RHOG, RIN1, RIPOR1, RND3, RNF6, RNH1, ROCK1, ROCK2, RPL10, RPL11, RPL13, RPL14, RPL17, RPL18, RPL18A, RPL22, RPL22L1, RPL23, RPL26L1, RPL27A, RPL3, RPL31, RPL34, RPL35, RPL35A, RPL4, RPL5, RPL7, RPL7A, RPL8, RPL9, RPLP2, RPN1, RPN2, RPS11, RPS12, RPS13, RPS18, RPS2, RPS21, RPS23, RPS26, RPS27, RPS27A, RPS28, RPS3, RPS3A, RPS4X, RPS5, RPS6, RPS6KA3, RPS7, RPS8, RPSA, RRAD, RRAS, RRAS2, RRM1, RSPRY1, RSU1, RTCA, RTCB, RTN4, RUVBL1, RUVBL2, S100A10, S100A11, S100A13, S100A6, SACM1L, SBDS, SCAMP1, SCAMP3, SCP2, SCRIB, SCRN1, SDCBP, SDSL, SEC13, SEC22B, SEPTIN11, SEPTIN2, SEPTIN7, SERINC1, SERPINB1, SERPINB2, SERPINB6, SERPINE1, SF3B3, SH3BGRL, SH3BGRL3, SH3BP4, SH3GL1, SH3KBP1, SIRT2, SLC12A2, SLC16A1, SLC16A2, SLC16A3, SLC16A7, SLC19A1, SLC1A4, SLC1A5, SLC20A1, SLC25A3, SLC25A5, SLC29A1, SLC2A3, SLC30A1, SLC38A1, SLC38A2, SLC39A14, SLC3A2, SLC43A3, SLC44A1, SLC44A2, SLC4A2, SLC4A7, SLC5A3, SLC6A6, SLC6A8, SLC7A1, SLC7A5, SLC9A1, SLCO3A1, SLK, SMAD3, SMC1A, SMC2, SMC4, SNAP23, SND1, SNRPE, SNTB2, SNX1, SNX2, SNX3, SNX5, SOD2, SPART, SPTAN1, SPTBN1, SQSTM1, SRC, SRGAP1, SRGAP2, SRI, SRP72, SRPX, ST13, STAM, STAM2, STAT1, STEAP3, STIP1, STK10, STK24, STK26, STMN2, STOM, STRAP, STX12, STX1B, STX2, STX3, STX4, STX6, STX7, STXBP1, STXBP3, SUGT1, SUMO4, SWAP70, SYTL4, TAGLN2, TALDO1, TAOK1, TARS1, TBCA, TBCB, TCAF1, TCP1, TEX10, TFG, TFPI2, TFRC, TGFBI, TGM2, TIMP4, TJP1, TJP2, TKT, TLN1, TM4SF1, TMBIM1, TMED10, TMED9, TMEM100, TMEM109, TMEM119, TMEM233, TMSB4X, TNC, TNPO1, TOLLIP, TOMM34, TPD52L2, TPI1, TPM4, TPP2, TPT1, TRIM25, TRIOBP, TRIP10, TRRAP, TSPAN14, TSPAN6, TTC7B, TTN, TUBA3D, TUBA4A, TUBB, TUBB4B, TUBB6, TUFM, TWF1, TWF2, TXN, TYK2, UBA1, UBE2M, UBE2Z, UBL5, UBQLN1, UCHL1, UCHL3, UFM1, UGDH, UGP2, UNC45A, UQCC6, USP5, USP9X, UTRN, VAMP3, VAMP5, VAMP7, VANGL1, VASP, VAT1, VCL, VCP, VDAC1, VDAC2, VIM, VPS13D, VPS26A, VPS28, VPS29, VPS33A, VPS35, VPS4B, VTA1, WARS1, WASF2, WASHC5, WBP2, WDR18, WDR20, WDR44, WDR77, WNT5B, XPO1, XRCC5, YARS1, YBX1, YES1, YKT6, YWHAB, YWHAE, YWHAG, YWHAH, YWHAQ, YWHAZ, ZC3H15, ZC3HAV1, ZDHHC5, ZNF234, ZNF320, ZYX

Column: mmc2.xlsx-supplementary_table_3-Unnamed_0
Caption: Multimedia component 2
Genes (209): ABCE1, ACTN1, ACTN4, ACYP1, ADD3, ADPRH, AHCYL1, AHNAK, AKR1D1, AKR7A2, ALDOC, ALPK2, ANLN, ANXA1, ANXA2, ANXA4, ANXA5, ANXA6, ANXA7, APMAP, ARF1, ARL2, ATOX1, ATP5F1B, ATP7A, BAG3, BAIAP2, BAX, BCL2L12, BIN1, C1QBP, CALD1, CALM3, CALR, CALU, CAP1, CAPZA2, CAST, CCDC185, CCDC88C, CEP128, CFL2, CHMP6, CKB, CLTB, CMTM7, COL14A1, COL1A1, COL1A2, COL5A2, CRYZ, CSTB, CTNNAL1, CTSD, CYB5R3, CYRIB, DBI, DDX23, DIAPH1, DNMBP, DPP3, DSC1, DST, DUT, DYNLRB1, ECM1, EEF1G, EIF2B2, EIF2S2, ENO1, ENO2, ERP29, ETF1, ETNK2, EXOC6B, EZR, FAM194C, FKBP1A, GAP43, GDI2, GLIPR1, GLOD4, GNPDA1, GOT1, GOT2, GPC2, GPI, GSTO1, H2AC14, H3C1, H4C1, HADHA, HNRNPH3, HNRNPK, HSPA5, IDH1, IL18, KIF2B, LAMC1, LAMTOR2, LCP1, LDHA, LDHB, LDLRAP1, LSM5, MAP1A, MBNL1, MDH1, MEAK7, MIEN1, MSN, MT1X, MYBPC2, NACA, NCS1, NHSL3, NME1, NPM1, NRK, NSFL1C, NUP88, ODAD2, OSTF1, P2RX7, PACSIN2, PARVA, PCOLCE, PDAP1, PDCD5, PDIA3, PDIA4, PDIA6, PEBP1, PEPD, PFDN1, PFKM, PHF11, PIF1, PLIN3, PLS3, PNP, PPIB, PPP6R1, PRDX4, PRKCSH, PRMT1, PSMA6, PSMB1, PSMB4, PSMB9, PSMD12, PTGES3, RAB21, RANGAP1, RCN1, RDX, REXO2, RNF6, RPL22L1, RPL34, RPS18, RPS2, RPS23, RPS28, RPS7, RTCA, S100A10, S100A13, SCP2, SERPINB1, SERPINB6, SH3BGRL, SLC19A1, SMC1A, SNRPE, SPTAN1, SRI, STAM, STMN2, STX6, TALDO1, TBCA, TFG, TMSB4X, TPD52L2, TPI1, TPM4, TPT1, TRIP10, TRRAP, TXN, UBE2Z, UBQLN1, UFM1, UGP2, UQCC6, VAMP5, VCL, VPS13D, VPS28, WARS1, WDR20, WDR77, XRCC5, YBX1, YWHAB, YWHAE, YWHAG, YWHAZ

Column: mmc2.xlsx-supplementary_table_7-Gene_Name
Caption: Multimedia component 2
Genes (1356): AARS1, ABCA1, ABCC1, ABCC4, ABCC5, ABCE1, ABCF2, ABCG2, ABI1, ABR, ACAP2, ACAT1, ACLY, ACO1, ACSL4, ACSS2, ACTB, ACTG1, ACTG2, ACTN1, ACTN4, ACTR10, ACTR2, ACTR3, ACVR1, ACYP1, ADA, ADAM10, ADAM17, ADAM9, ADCY8, ADD1, ADD3, ADGRG1, ADI1, ADO, ADPRH, ADPRM, ADSL, ADSS2, AFDN, AGAP2, AGAP3, AGRN, AHCY, AHCYL1, AHNAK, AHNAK2, AHSA1, AIDA, AIP, AK1, AKAP12, AKR1A1, AKR1B1, AKR1D1, AKR7A2, ALCAM, ALDH16A1, ALDH1A3, ALDH3B1, ALDH9A1, ALDOA, ALDOC, ALG5, ALPK2, AMPD2, ANGPTL2, ANK2, ANK3, ANKFY1, ANKRD13A, ANLN, ANO6, ANXA1, ANXA11, ANXA2, ANXA4, ANXA5, ANXA6, ANXA7, AP1S2, AP2A1, AP2A2, AP2B1, AP2M1, AP3B1, AP3S1, APH1A, APH1B, APMAP, APOB, APOC3, APOM, APPL1, APRT, ARCN1, ARF1, ARF4, ARF5, ARF6, ARHGAP1, ARHGAP31, ARHGAP44, ARHGDIA, ARHGEF1, ARHGEF2, ARHGEF6, ARL15, ARL2, ARL3, ARMC6, ARPC1B, ARPC2, ARPC3, ASPH, ASS1, ATG3, ATG4B, ATIC, ATL3, ATOX1, ATP11B, ATP12A, ATP13A3, ATP1A1, ATP1B1, ATP1B3, ATP2A2, ATP2B1, ATP2B4, ATP2C1, ATP5F1A, ATP5F1B, ATP6V0A1, ATP6V0D1, ATP6V1A, ATP6V1B2, ATP6V1E1, ATP7A, BAALC, BAG2, BAG3, BAG5, BAIAP2, BASP1, BAX, BCAP31, BCAT1, BCL2L12, BIN1, BIRC6, BLK, BLVRA, BLVRB, BPI, BPNT1, BSG, BTN2A1, C14orf93, C1QBP, C1S, C2CD4A, C5orf58, CA9, CACNA2D1, CACNA2D4, CAD, CALCOCO2, CALD1, CALHM5, CALM3, CALR, CALU, CAMK1, CAMK2D, CAND1, CANX, CAP1, CAPG, CAPN1, CAPN2, CAPN5, CAPNS1, CAPZA1, CAPZA2, CAPZB, CARHSP1, CARM1, CARS1, CASK, CAST, CAT, CAV1, CAVIN1, CBR1, CBX3, CCDC185, CCDC22, CCDC6, CCDC88C, CCNE2, CCNY, CCT2, CCT3, CCT4, CCT5, CCT6A, CCT7, CCT8, CD109, CD151, CD276, CD33, CD44, CD46, CD47, CD55, CD58, CD59, CD63, CD70, CD81, CD82, CD9, CD99, CDC23, CDC34, CDC37, CDC42, CDC42BPA, CDC42BPB, CDH13, CDH2, CDK1, CDK5, CDK5RAP3, CECR2, CENPE, CEP128, CEP55, CFAP43, CFL1, CFL2, CHMP1A, CHMP1B, CHMP2A, CHMP2B, CHMP4A, CHMP4B, CHMP6, CHP1, CKAP4, CKB, CLDND1, CLIC1, CLIC4, CLIP1, CLTB, CLTC, CLU, CMPK1, CMTM6, CMTM7, CNDP2, CNNM3, CNOT12, CNP, COL12A1, COL14A1, COL16A1, COL1A1, COL1A2, COL5A2, COL6A1, COL6A2, COL6A3, COPA, COPB1, COPB2, COPG2, COPS6, CORO1B, CORO1C, COTL1, CPNE1, CPNE2, CPNE3, CPNE8, CPPED1, CRYZ, CS, CSE1L, CSK, CSPG4, CSRP1, CSTB, CTH, CTNNA1, CTNNA2, CTNNAL1, CTNNB1, CTNND1, CTPS1, CTSA, CTSD, CTTN, CUL2, CUL5, CXADR, CYB5R3, CYBRD1, CYFIP1, CYFIP2, CYRIB, DAAM1, DAB2, DAB2IP, DARS1, DBI, DBN1, DBNL, DCBLD2, DCTN1, DCTN2, DCUN1D3, DDAH2, DDB1, DDR2, DDX1, DDX23, DDX3X, DDX5, DHFR, DHX9, DIAPH1, DIP2B, DIP2C, DIRAS1, DLG1, DNAH1, DNAH12, DNAJA1, DNAJA2, DNAJB1, DNAJB2, DNAJC7, DNM1, DNMBP, DOCK10, DOCK11, DOCK7, DPP3, DPP4, DPP9, DPYSL2, DPYSL3, DRG1, DSC1, DSG2, DSP, DST, DSTN, DUSP3, DUT, DYNC1H1, DYNC1I2, DYNC1LI1, DYNC1LI2, DYNLL1, DYNLRB1, DYNLT1, DZIP1, ECE1, ECHDC1, ECM1, EDF1, EDIL3, EEF1D, EEF1G, EEF2, EFHD2, EFR3A, EFR3B, EGFR, EGR3, EHBP1L1, EHD1, EHD2, EHD3, EHD4, EIF2B2, EIF2S1, EIF2S2, EIF2S3, EIF3A, EIF3C, EIF3K, EIF3L, EIF3M, EIF4A1, EIF4G1, EIF4G2, EIF4H, EIF5, EIF5A, EIF6, ELOC, ENAM, ENG, ENKUR, ENO1, ENO2, ENPP1, EPB41, EPB41L1, EPB41L2, EPB41L5, EPHA2, EPHB2, EPRS1, EPS15L1, EPS8, EPS8L2, ERH, ERLIN2, ERP29, ESD, ESYT2, ETF1, ETHE1, ETNK2, EXOC1, EXOC3, EXOC3L2, EXOC4, EXOC5, EXOC6B, EXOC7, EZR, F11R, FABP5, FAF2, FAHD2A, FAM120A, FAM171A1, FAM194C, FAM234A, FAP, FARP1, FAS, FASN, FAT1, FBXL13, FERMT2, FERMT3, FKBP1A, FKBP4, FLII, FLNA, FLNB, FLNC, FLOT1, FLOT2, FLVCR2, FMNL2, FMNL3, FN1, FOXP2, FRMD6, FRMD8, FSCN1, FTH1, FYN, G6PD, GALK1, GAP43, GAPDH, GARS1, GART, GBE1, GCLM, GCN1, GDF15, GDI1, GDI2, GEM, GFPT1, GFPT2, GIPC1, GIT2, GJA1, GJA5, GLIPR1, GLIPR2, GLOD4, GLRX, GLRX3, GLUD2, GM2A, GMFB, GMPPA, GNA11, GNA13, GNAI2, GNAI3, GNAQ, GNAS, GNB1, GNB2, GNB4, GNG12, GNG5, GNPDA1, GOLGA7, GOLGA7B, GOLGA8B, GOT1, GOT2, GPC1, GPC2, GPD1L, GPD2, GPI, GPR68, GPRIN1, GPS1, GPX1, GPX4, GRB2, GRHPR, GSDME, GSG1, GSPT1, GSR, GSTO1, GSTP1, H2AC14, H2BC13, H3C1, H3C15, H4C1, HADHA, HARS1, HDLBP, HEBP1, HGS, HINT1, HK1, HK2, HLA-A, HLA-C, HLA-DRB1, HNRNPA1, HNRNPA2B1, HNRNPA3, HNRNPH1, HNRNPH3, HNRNPK, HNRNPM, HNRNPU, HPCAL1, HPRT1, HRAS, HRH1, HSD17B10, HSD17B4, HSP90AA1, HSP90AB1, HSP90B1, HSPA12A, HSPA1B, HSPA2, HSPA4, HSPA5, HSPA6, HSPA8, HSPA9, HSPB1, HSPD1, HSPG2, HSPH1, HTRA1, ICAM1, ICE2, IDE, IDH1, IFIH1, IGF1R, IGF2BP2, IGF2R, IGSF8, IL13RA2, IL18, ILK, IMPA1, IMPDH2, IP6K3, IPO5, IPO7, IPO8, IPO9, IQGAP1, IQUB, IST1, ITGA1, ITGA2, ITGA3, ITGA5, ITGA7, ITGAV, ITGB1, ITGB1BP1, ITGB3, ITGB5, ITM2B, ITPA, JAK1, JAM3, JPT1, KANK2, KCNC1, KCNN4, KHDRBS1, KIF13B, KIF23, KIF2B, KIF4A, KIF5B, KIF5C, KLC1, KLHL7, KPNA2, KPNA3, KPNA4, KPNB1, KRAS, KYNU, L3HYPDH, LAMB1, LAMC1, LAMP1, LAMP2, LAMTOR1, LAMTOR2, LANCL1, LAP3, LARS1, LASP1, LCAT, LCP1, LDHA, LDHB, LDLR, LDLRAP1, LGALS1, LGALS3BP, LIN7C, LLGL1, LMAN1, LMAN2, LMNA, LOXL2, LRP1, LRRC15, LRRC8A, LRRC8E, LRRFIP2, LSM5, LYN, LYPLA1, LYPLAL1, M6PR, MACF1, MAEA, MAP1A, MAP1B, MAP2K2, MAP2K6, MAP3K20, MAP4, MAP4K4, MAPK1, MARCKS, MARK2, MAT2A, MBD2, MBNL1, MCAM, MCMBP, MDH1, MEAK7, MFGE8, MGRN1, MIA, MIEN1, MINK1, MME, MMGT1, MMP14, MMS19, MNS1, MOB1A, MOB2, MPDU1, MPP1, MPP2, MPZL1, MSN, MT1X, MTFR2, MTHFD1, MTOR, MTPN, MTUS2, MUC16, MVD, MVP, MYADM, MYBPC2, MYG1, MYH9, MYL12A, MYL6, MYO18A, MYO1B, MYO1C, MYO1D, MYO5A, MYO6, MYOF, NACA, NAGK, NAMPT, NAP1L1, NAP1L4, NAPA, NAPG, NARS1, NCAM1, NCAPH, NCEH1, NCKAP1, NCS1, NCSTN, NDRG1, NECTIN2, NF2, NFKB2, NHERF1, NHS, NHSL3, NIBAN1, NIBAN2, NID2, NINL, NME1, NMT1, NONO, NOTCH2, NPC1, NPEPPS, NPM1, NPTN, NQO1, NRAS, NRDC, NRK, NRP1, NRP2, NSF, NSFL1C, NT5DC1, NT5E, NTMT1, NUDC, NUDCD2, NUMB, NUP43, NUP88, ODAD2, OGA, OLA1, OR14J1, OSTF1, OTUB1, OTULIN, OXCT1, OXSR1, P2RX7, P4HB, PA2G4, PABPN1, PACS1, PACSIN2, PACSIN3, PAG1, PAICS, PAK2, PALM2AKAP2, PARK7, PARP4, PARVA, PARVB, PBDC1, PCBP1, PCBP2, PCMT1, PCOLCE, PDAP1, PDCD10, PDCD5, PDCD6IP, PDGFRB, PDIA3, PDIA4, PDIA6, PDLIM1, PEA15, PEBP1, PEF1, PELO, PEPD, PES1, PFDN1, PFDN2, PFKL, PFKM, PFKP, PFN1, PFN2, PGAM1, PGD, PGK1, PGLS, PGM1, PHB1, PHB2, PHF11, PHGDH, PHLDA3, PHPT1, PI4KA, PIF1, PIK3R4, PIP4K2A, PIP4K2C, PIP5K1A, PITHD1, PITRM1, PKM, PKN1, PKN2, PLAU, PLAUR, PLCB3, PLCD1, PLCD3, PLEC, PLEKHM2, PLEKHO2, PLIN3, PLP2, PLPP3, PLRG1, PLS3, PLSCR1, PLSCR3, PLXNA1, PLXNB2, PNP, POU4F2, PPFIBP1, PPIA, PPIB, PPP1CA, PPP1CB, PPP1CC, PPP1R3F, PPP1R7, PPP2R1A, PPP2R2A, PPP3CA, PPP3R1, PPP6R1, PRDX1, PRDX2, PRDX4, PRDX5, PRDX6, PRKACB, PRKAG1, PRKAR1A, PRKAR2A, PRKCA, PRKCD, PRKCSH, PRKDC, PRKG1, PRMT1, PRMT5, PRNP, PROCR, PRPF19, PRPS1, PSAT1, PSEN2, PSMA2, PSMA5, PSMA6, PSMA7, PSMB1, PSMB4, PSMB5, PSMB6, PSMB7, PSMB9, PSMC1, PSMC2, PSMC5, PSMC6, PSMD1, PSMD10, PSMD11, PSMD12, PSMD13, PSMD14, PSMD2, PSMD3, PSMD6, PSMD7, PTGES3, PTGFRN, PTGR1, PTP4A2, PTPDC1, PTPN23, PTPRE, PTPRG, PTPRJ, PVR, PXN, QTRT1, RAB10, RAB11B, RAB13, RAB14, RAB1A, RAB1B, RAB21, RAB22A, RAB23, RAB24, RAB27B, RAB2A, RAB32, RAB34, RAB35, RAB3B, RAB5A, RAB5B, RAB5C, RAB6A, RAB6B, RAB7A, RAB8A, RAB8B, RAC1, RAC2, RACGAP1, RACK1, RAI1, RAI14, RALA, RALB, RAN, RANBP1, RANGAP1, RAP1A, RAP1B, RAP2B, RAP2C, RARS1, RASA2, RASA3, RCN1, RDH11, RDH14, RDX, REEP5, RELL1, REXO2, RFTN1, RHBDF2, RHEB, RHOA, RHOC, RHOG, RIN1, RIPOR1, RND3, RNF17, RNF6, RNH1, ROCK1, ROCK2, RPL10, RPL11, RPL13, RPL14, RPL15, RPL17, RPL18, RPL18A, RPL22, RPL22L1, RPL23, RPL23A, RPL24, RPL26L1, RPL27A, RPL28, RPL3, RPL31, RPL34, RPL35, RPL35A, RPL4, RPL5, RPL6, RPL7, RPL7A, RPL8, RPL9, RPLP2, RPN1, RPN2, RPS11, RPS12, RPS13, RPS14, RPS18, RPS19, RPS2, RPS21, RPS23, RPS26, RPS27, RPS27A, RPS28, RPS3, RPS3A, RPS4X, RPS5, RPS6, RPS6KA3, RPS7, RPS8, RPS9, RPSA, RRAD, RRAS, RRAS2, RRBP1, RRM1, RSPRY1, RSU1, RTCA, RTCB, RTN4, RUVBL1, RUVBL2, S100A10, S100A11, S100A13, S100A6, SACM1L, SAXO1, SBDS, SCAMP1, SCAMP3, SCP2, SCRIB, SCRN1, SDCBP, SDSL, SEC13, SEC22B, SEC23IP, SEC24C, SEC31A, SEC61B, SEMA7A, SEPTIN11, SEPTIN2, SEPTIN7, SEPTIN9, SERINC1, SERINC5, SERPINB1, SERPINB2, SERPINB6, SERPINE1, SF3B3, SFPQ, SFT2D2, SH3BGRL, SH3BGRL3, SH3BP4, SH3GL1, SH3KBP1, SHC1, SIRT2, SLC12A2, SLC16A1, SLC16A2, SLC16A3, SLC16A7, SLC19A1, SLC1A4, SLC1A5, SLC20A1, SLC25A11, SLC25A3, SLC25A5, SLC25A53, SLC29A1, SLC2A3, SLC30A1, SLC38A1, SLC38A2, SLC39A10, SLC39A14, SLC39A6, SLC3A2, SLC43A3, SLC44A1, SLC44A2, SLC4A2, SLC4A7, SLC5A3, SLC6A15, SLC6A6, SLC6A8, SLC7A1, SLC7A5, SLC9A1, SLCO3A1, SLITRK5, SLK, SMAD3, SMC1A, SMC2, SMC3, SMC4, SMG8, SNAP23, SNAP25, SNAP29, SND1, SNRPE, SNTB2, SNX1, SNX2, SNX3, SNX5, SOD1, SOD2, SPAG9, SPART, SPATA20, SPTAN1, SPTBN1, SQSTM1, SRC, SRGAP1, SRGAP2, SRI, SRP72, SRPX, SSH3, ST13, STAM, STAM2, STAT1, STAT3, STC1, STEAP3, STIP1, STK10, STK24, STK26, STMN2, STOM, STRAP, STX12, STX1B, STX2, STX3, STX4, STX6, STX7, STXBP1, STXBP3, SUCLG2, SUGT1, SULT1C3, SUMO4, SVIP, SWAP70, SYNCRIP, SYNJ2, SYTL4, TAGLN2, TALDO1, TAOK1, TARS1, TBC1D10A, TBC1D10B, TBCA, TBCB, TBCD, TBCE, TCAF1, TCP1, TEX10, TFG, TFPI2, TFRC, TGFBI, TGM2, TIMP4, TIPRL, TJP1, TJP2, TKT, TLN1, TM4SF1, TMBIM1, TMED10, TMED9, TMEM100, TMEM109, TMEM119, TMEM233, TMEM63A, TMSB10, TMSB4X, TNC, TNIP1, TNPO1, TOLLIP, TOMM34, TPD52L2, TPI1, TPM4, TPP2, TPT1, TPTE2, TRIM25, TRIM47, TRIM51, TRIM61, TRIOBP, TRIP10, TRRAP, TSPAN14, TSPAN6, TTC7B, TTN, TUBA3D, TUBA4A, TUBB, TUBB4B, TUBB6, TUFM, TWF1, TWF2, TXN, TXNL1, TYK2, TYMP, UBA1, UBA6, UBE2M, UBE2Z, UBE3A, UBL5, UBQLN1, UCHL1, UCHL3, UCN3, UFM1, UGDH, UGP2, UNC45A, UPF1, UQCC6, USP14, USP5, USP9X, UTRN, VAMP3, VAMP5, VAMP7, VANGL1, VARS1, VASP, VAT1, VCL, VCP, VDAC1, VDAC2, VIM, VLDLR, VPS13D, VPS26A, VPS28, VPS29, VPS33A, VPS35, VPS4A, VPS4B, VTA1, WARS1, WASF2, WASHC5, WBP2, WDR18, WDR20, WDR44, WDR48, WDR77, WNT5B, XPNPEP1, XPO1, XRCC5, YARS1, YBX1, YES1, YIPF6, YKT6, YWHAB, YWHAE, YWHAG, YWHAH, YWHAQ, YWHAZ, ZBED6, ZC3H15, ZC3HAV1, ZDHHC5, ZNF234, ZNF320, ZNF502, ZYX
